Source: Rummagene, which extracts columns of genes from supplementary tables. Genes are given as human symbols even where the study used another organism, and not in the table's order.

Genes (19): ACADS, ACOX1, ACOX3, ACSS2, CDYL, CREBBP, ECHS1, EP300, GCDH, HDAC1, HDAC2, HDAC3, HDAC8, KAT2A, KAT2B, MEAF6, SIRT1, SIRT2, SIRT3
Column: 41467_2026_75819_MOESM4_ESM.xlsx-Figure_S16-Unnamed_19

Genes (20): ACADS, ACOX1, ACOX3, ACSS2, CDYL, CREBBP, ECHS1, EP300, GCDH, HDAC1, HDAC2, HDAC3, HDAC8, KAT2A, KAT2B, KAT8, MEAF6, SIRT1, SIRT2, SIRT3
Column: 41467_2026_75819_MOESM4_ESM.xlsx-Figure_S16-Unnamed_26; 41467_2026_75819_MOESM4_ESM.xlsx-Figure_S16-Unnamed_33

Paper: PMC13518810
